Gene lists read by software from the paper's tables and supplementary files (Rummagene). Names were converted to human gene symbols, whatever the organism studied; row order is not kept.

Genes (179): NUAK2, NFKBIA, OAS2, YPEL2, TNFRSF10B, NFKB1, PRAG1, CSF3, SLC2A6, SUSD6, VEGFC, NINJ1, IL6, TNFAIP8, TRAF3, GCH1, RFLNA, CXCL1, BIRC3, TRIB1, ELF1, UGCG, IRS2, IL32, CSF1, CD47, SLC7A2, PML, BCL2A1, TNFRSF9, TAP1, TNFSF15, PDE5A, PANX1, CTPS2, PDGFB, ZFP36, OAS1, OAS3, F2RL1, NPR3, RIGI, TAF4B, BIRC2, TGIF1, HIVEP2, JUNB, ATF3, HECW2, FAM43A, ZC3H12C, SAMD9L, CRYAB, OTUD4, DRAM1, SBNO2, IFIT3, ETS1, CXCL3, NFKBIZ, IRF9, CCL2, CXCL8, EFNB1, PTX3, B3GNT5, PSRC1, CFB, HDAC4, FGF5, TNFAIP3, NFKB2, ICAM1, SLC25A37, BHLHE41, IFIT5, CITED4, ERAP2, ADAMTS4, APOL2, IRF1, CDK6, GORAB, ESM1, ZNF697, RIPK2, TNFSF18, SLIT2, NEBL, LBH, APOL3, MYBL1, IL1B, ATP2B1, GRAP, SQSTM1, NOCT, ATP13A3, CLDN1, IRAK2, CSF2, DDX60, CCL20, TNFSF4, TNFAIP2, RELB, GBP1, TMEM217, PPP1R15A, OPTN, IL7R, TAPBP, PAPPA, EFNA1, ZC3HAV1, RUNX1T1, PLK2, PMAIP1, SLC12A7, MAP3K8, OASL, TCIM, SERPINB2, RNF19B, ARHGAP42, TIFA, TRANK1, SLC11A2, PARP9, TNC, RAB30, IFIH1, CCL5, SMAD3, ZNFX1, GBP3, LIF, VCAM1, TNIP1, CTHRC1, JAG1, SELE, TRAF1, LAMC2, DTX3L, ISG15, SAMD4A, RAPGEF5, STAT1, HELZ2, PLSCR1, UBR3, SDC4, DDX60L, STC1, ATOH8, IFIT2, SPOUT1, SOD2, IFI44, IFIT1, SAMD9, PARP14, RIN2, PLAU, HBEGF, USP18, IER3, SP110, NRG1, CFLAR, CXCL2, MX1, POGZ, CDC42EP2, GPRC5B, TBX1, ETS2, IRF2
Column: ppat.1013277.s001.xlsx-HK2_over_Uninfected-Gene

Genes (116): CCND2, IL6, TNFSF18, VEGFC, MX1, ZC3HAV1, PSG7, NOCT, FBLN5, IFIT1, UBR3, RELB, TRIM22, F2RL2, PSG4, ABHD10, RASGRF1, CDKN1A, FGF2, APOL3, ZFP36, ST6GALNAC3, ZFP36L2, ABTB2, CCL2, IER3, OPTN, LRIG1, APOL2, SCN8A, CCL5, IRAK2, HLA-B, DRAM1, RPS4Y1, MYO1F, TCF21, CXCL8, SERPINB2, NUAK2, ZNFX1, ZC3H12C, TRAF1, SQSTM1, IL1B, PAG1, SCG2, GPR22, PANX1, CXCL1, GABRA3, EFNA1, BIRC3, SLC2A14, TMEM140, FIGN, NFKB2, JAM3, KLF4, IFIH1, ATF3, TBX2, KRTAP4-11, NFKBIA, SOD2, LIPG, SAMD9, NIBAN1, CDCP1, CCND3, GABARAPL1, LNPEP, VAMP7, MME, RNASE1, SAMD9L, DDX3Y, TNFAIP3, RIGI, IL33R, JUNB, NLGN4Y, CLDN1, GALNT5, IGFBP3, TNFSF4, IRF1, GPRC5B, DDX60, OASL, SYT9, FBXW9, MEIS3, SLC16A1, IFIT2, PKNOX2, ISG15, IFI44, VCAM1, ICAM1, PMAIP1, CRYAB, RAB30, ADGRE5, OR5AK2, SLC43A1, OAS2, ATP5F1D, FMN1, GNG11, IFIT3, IL32, CSF1, PSG1, LRRC63, SPOUT1
Column: ppat.1013277.s001.xlsx-HK15_over_Uninfected-Gene

Genes (436): SFT2D1, ATP5PD, CHCHD2, ATP5ME, NRP1, MRPL27, RPL35A, RPP21, TMEM14C, RPS4Y1, PTTG1, SELENOW, BIRC3, MT2A, EIF3K, TNFAIP3, CFAP96, NDUFB6, RPL24, MRPS18C, NDUFA11, MIF, MRPL21, HSPE1, RPS27, MCRS1, DYNLT2B, RNASEH2C, SSR4, NR2F2, ICAM1, GTF2A2, COXFA4, RPS16, KRT18, MYL12B, IRF1, POLR2I, SEC61G, CIAO2B, PTRHD1, NDUFAF4, OAS2, HINT2, DDX56, TRMT112, SKP1, GNG11, CDKN3, MT1F, RPLP1, NOCT, PSENEN, TXN, MS4A3, RPS17, TDRD7, RPL18, RPL34, EBLN2, NAA38, RNF181, UQCR11, DUT, RIGI, PSMA6, HINT1, SAMM50, HIKESHI, PPIA, NDUFA8, ATP5MC1, NDUFB2, KRTAP4-11, RPL17-C18orf32, SNRNP25, MEF2A, GSTM3, OST4, SNRPF, SAMD9, JUNB, DPM1, ELOB, RPL38, NMB, DTYMK, RPS10, ELOC, OASL, ROMO1, RAB5IF, RPS25, NDUFV2, EIF3M, PHPT1, MRPL20, LAMTOR4, LSM6, PDGFB, GTF2H5, COX5B, RPS18, RYR2, IGFBP7, MCTS1, BUD31, DYNLRB1, PRDX2, COPE, PIM1, RPS27L, VDAC2, BANF1, NUAK2, POLE4, PSMA3, TUBGCP3, IFITM3, TMSB10, POLR2G, TIMP1, RPL10A, DCTPP1, RPS15, ZFP36L2, RPL30, ATP6V0B, PSMB1, ATP5F1C, MICOS13, COX6C, DDX60, TEX30, COPS9, RPL21, UTP18, SNRPD2, ESD, ATP5F1D, ORMDL2, VKORC1, UQCR10, TXNDC17, LSM3, RAPGEF5, MTX1, RPS27A, UQCRFS1, COA6, PSMA2, MGST1, STOML2, RPL9, KLF4, CYCS, ATP5PF, SPCS2, DRAP1, MRPL17, UMPS, RPF2, RPS28, SPOUT1, SNRPB, COX5A, MALSU1, NACA2, LSM10, UBA6, C19orf33, PIERCE1, TOMM5, UQCC2, POGZ, ZC3HAV1, EEF1D, UBA52, MED31, RPL15, PSMG2, TRAPPC5, SMDT1, SLIRP, DBI, C19orf53, LGALS1, NDUFAB1, BEX3, GPRC5B, ZCCHC9, RPP40, UBL5, NTMT1, NDUFB1, MGST2, MPC2, IFIT3, CD63, RNF7, ELF1, PSMD9, AP2S1, FGF2, NUDT2, UXT, COX8A, RPA3, CST3, ANAPC11, C18orf32, CALHM5, RPL18A, NDUFA2, TP53INP1, S100A13, PLEKHG4B, NOP10, MRPL34, METTL5, MARCKSL1, RPS5, RPS12, PDP1, RHOG, ZNRD2, IL1B, TSPO, SEC61B, RPL35, NDUFB8, OCIAD2, IRAK2, GNG5, RFX4, SF3B5, ZNFX1, FBL, HIGD2A, MZT2B, ZC3H12C, RPL29, SOD1, DNAJC25-GNG10, MRPL36, CISD1, MRPL51, PIGF, PFDN5, RTRAF, NDUFAF3, COMMD4, SNRPC, NDUFB4, MRPS21, TOMM7, CALM2, NDUFC1, ACOT13, NDUFB7, CXCL8, RPS14, EMC6, NDUFS5, TIMM8B, NDUFA13, KRTCAP2, CCND3, COMMD6, ATP5MJ, MGST3, MYL6, ALG5, MRPL40, S100A6, DYNLL1, POLR2H, TFPT, MT1M, RPL11, ECH1, HSBP1, IFITM2, VCAM1, PRDX4, IFT22, SLC26A3, COX6A1, TMEM59, TMEM126A, RPS26, MRPS24, HMBS, MRPL14, PRDX5, RPL36AL, LSM1, DDX60L, FAU, NFKB2, RPL26L1, DAD1, DMAC1, UCHL3, RPS21, MORN2, ITGB1BP1, NAGK, MEA1, RPL31, PSMB3, RBX1, COX7A2, DNAH5, CUTA, SLC25A4, NBEAL2, VAMP5, RPL7, HEXB, BTF3, TMEM54, TRIM39-RPP21, IFI44, FAM117A, KGD4, TIMM50, BOLA3, APRT, MFF, CXCL1, PSMB5, RPS15A, SERF2, PSMA7, MMADHC, APOL3, MSRB2, TIMM13, COX4I1, GSTP1, NDUFB3, S100A11, CENPW, SAMD9L, IMPDH2, GSTK1, NDUFA6, MT1H, ITGB8, EMC7, ABHD10, RHBDL3, RPL39L, RPS7, RPL27, MT1A, IMP3, RELB, AFG2A, NDUFA1, EIF3F, MICOS10, STRAP, H2AZ1, NDUFB11, NUDT6, LAMTOR5, BMP4, POLR2L, HAX1, LSM7, MT1X, SRSF7, SNU13, ETFB, NDUFS4, RPL36A, MRPL46, NTHL1, NNMT, MYL6B, DCTN3, FIS1, TGIF2-RAB5IF, CDKN2A, TMEM205, CMTM7, BCL2L12, FTL, HSPB1, PMAIP1, MT1G, TMEM14B, RPL19, PFDN4, HEBP1, ATF3, PRDX3, POMP, SQSTM1, IFIT2, BLOC1S1, CCT6A, UQCRH, RGS10, GSTO1, ATP5MC3, CYC1, ITGAE, PSMB4, MT1E, PCNA, CEP15, ATP5MF, SMUG1, ATP5PO, NDUFB9, WDR83OS, COX6B1, PSMB8, NFKBIA, UQCRQ, MRPS12, PLK2, NDUFA7, SMIM19, POLR2K, TRAPPC4, NDUFA3, AATF, APOO, IFIT1, RPS23, CTPS2, MRPL22
Column: ppat.1013277.s001.xlsx-WT_over_Uninfected-Gene

Genes (456): UQCRQ, FOXO1, BOLA3, DTX3L, TEX30, PET100, FAU, IFI44, MCRS1, UXT, PDGFRB, RPS12, COX5A, TRIM39-RPP21, ATP5PO, TIMP1, F2RL1, BIRC3, LIF, NDUFA13, RPS28, GPR3, NDUFA11, NFKBIE, HSPB1, PTX3, COX4I1, MARCKSL1, NDUFA10, TMEM126A, HEXB, MT1M, PSMA6, UBA52, RPL27, OAS2, TOMM5, MYL6B, TMEM14B, C18orf32, FAM43A, GSTP1, RPL26, ATP5MJ, MEF2A, ROMO1, NDUFB2, CTHRC1, B4GALT4, SNRPD2, IFIH1, EIF3M, PARP9, SLC2A6, TNFAIP2, LAMTOR5, MYL6, LAMTOR4, RPS4Y1, JAZF1, PSMA2, IFIT2, S100A6, PFDN5, RNF181, DUT, GSTM3, UQCR10, SLC12A7, PRDX4, CIB1, RPA3, NIFK, TRIB1, PSMD9, RPL19, COX7A2, UBL5, MRPL36, PMAIP1, DBI, TRAPPC5, MT1X, S100A13, MRPS15, SMIM19, TGIF2-RAB5IF, HINT2, NOP10, DAD1, GTF2H5, TNFSF15, RPS27, DCTN3, CXCL13, ANKRD1, LY6K, KLF2, RPL38, IGFBP7, DYNLL1, MRPL14, GNG5, TP53INP1, SNRPB, IER3, POLR2K, CCL2, NFKBIZ, RPL17-C18orf32, PSMB1, LY96, HEG1, KLF4, NFKB1, NDUFAF4, RPL18A, RPL29, CNR1, TRAF1, NDUFA2, RAB5IF, MALSU1, RPL34, LIN7C, TNFSF4, NFKB2, ELP5, NAA38, MRPS24, ATP6V0B, AATF, RPS16, RPS21, RPL9, PARP14, TMEM14C, SRSF7, CCND3, RPS26, TAP1, HBEGF, TIMM50, DDT, CCL20, CITED4, HELZ2, PRDX5, TNFSF18, COA6, RPL35, ARRDC3, NDUFAF3, HMBS, PDE5A, MX1, UQCR11, CYC1, DYNLRB1, MRPL23, COX6A1, IL6, RPS7, RPL21, MT1G, RPL35A, MGST3, TIMM13, ETS2, MRPL21, EMC7, MRPL27, SLC7A2, RNF19B, S100A11, ANAPC11, SNU13, RPS17, NUAK2, LONRF1, IRAK2, ATP5MC1, PIGF, SDF2, RCAN1, NDUFB11, MAP3K8, CXCL3, TMSB10, CHCHD2, TRMT112, NINJ1, CISD1, RPL39L, CD63, MT3, HIVEP2, SURF1, SOD1, MRPL20, IFI6, STOML2, NAGK, NDUFA6, AP2S1, RPL36A, SCN9A, FGF5, LSM3, MN1, CMSS1, COX8A, POLR2I, CMKLR2, POLR2L, OAS1, RBX1, WDR83OS, SAMM50, DYNLT2B, CSF2, CXCL2, RPP40, SYT15, RPS18, COMMD4, VCAM1, CUTA, TNFAIP3, KRTCAP2, TNFAIP8, LSM7, SSR4, PPIA, IL32, TNFRSF9, MICOS13, RPL10A, TCIM, OAS3, RPLP1, MT1F, RUNX1, RPL36AL, TOMM7, SP110, RPS14, SELE, RPS25, IFIT5, CLDN1, GRHL1, NDUFV2, TUFT1, ADAMTS4, GSTO1, MT1H, ZNRD2, PHF19, FIS1, CCL5, RPL15, EMC6, MSRB2, HIKESHI, CIAO2B, EFNA1, CDK6, RPS10, KGD4, MRPL54, SLIRP, TSPO, ATP5MC3, MICOS10, ATP5F1D, TIFA, SFT2D1, CSF3, COPS9, GNG11, IL1B, SNRNP25, MRPL40, NNMT, NDUFAB1, ESM1, JAG1, CXCL8, OST4, CCT6A, DRAM1, HINT1, UQCC2, THOC7, RPL26L1, GMFG, BHLHE41, NDUFB4, IFITM3, IFT20, RIN2, CXCL1, MRPS18C, DRAP1, GBP1, BLOC1S1, LBH, BEX3, SEC61G, RPL18, SAT1, IMPDH2, PSMB9, CYCS, RPS15, ATP5PF, MTX1, SEC61B, PSENEN, SERF2, MT2A, RPS23, CDKN3, NUDT6, HEBP2, MMADHC, PLAU, NDUFA3, HIGD2A, COXFA4, PSMB4, MRPL51, POLR2H, UQCRH, PSMA7, RPL30, RPS5, PLSCR1, TIMM8B, ATP5PD, SLC26A4, LPCAT4, NDUFB3, EIF3K, MT1E, MRPL22, APOO, CSF1, NDUFA1, CST3, RGS10, COX5B, SLC12A6, B2M, ELOB, CENPW, MGST1, KPNA1, PIGC, IL18BP, TNIP1, COL6A3, PAPPA, MRPS21, SELENOW, ACOT13, PHPT1, SUSD6, SBNO2, MIF, H2AZ1, IRF1, UQCRFS1, SAMD4A, SMDT1, COX6B1, ANAPC16, LAP3, RPP21, RAB28, TXNDC17, CD47, COMMD6, RTRAF, CXCL10, PSMB5, EIF3F, BCL2A1, MRPL17, STC1, FBL, ATP5F1C, RPL7, IRF9, SERPINB2, NRG1, NEURL4, SOD2, MRPS12, RPS6KA5, CDKN2A, RNF144B, TFPT, ATP2B1, RPL11, NFKBIA, SNRPF, RPL31, NDUFA7, SLC25A37, NDUFB8, NDUFB1, BID, RPS27L, ECH1, PTTG1, MBOAT1, ORMDL2, YPEL2, NTMT1, POU2F2, RPS15A, LAMC2, TFPI2, NDUFS5, BIRC2, PSMB8, SNRPC, POLE4, VAMP5, ICAM1, PFDN4, NDUFB9, MEA1, CALM2, SPCS1, MZT2B, LIPG, UCHL3, TMEM217, BANF1, RIPK2, VKORC1, ATP5MF, PTRHD1, CLEC2B, C12orf75, KDM6B, ATOSB, RELB, DMAC1, C19orf53, PSMB3, FGF2, MT1A
Column: ppat.1013277.s001.xlsx-HK2_over_WT-Gene

Genes (234): PSMB4, NDUFB11, NDUFB4, PIP5K1C, GPR22, COA6, NIBAN1, MTX1, RBX1, BANF1, C12orf75, LSM3, NDUFA3, OSBPL6, C19orf33, NAGK, TMSB10, ANAPC11, GABRA3, RPS12, MT1X, LOX, S100A11, GTF2H5, POLR2L, NDUFA11, FAU, ISG15, GSTM3, MZT2B, MYL6B, PSMA2, GNG5, SERF2, GSTO1, RPL21, CEMIP2, LAMTOR4, ELF1, RPLP1, MT1M, SGIP1, ACOT13, COX5A, LMLN, SNRPD2, RPS21, PSG1, CDKN3, PAG1, UTY, DCTN3, MPZL2, BCL2L12, SEC61G, RPS7, S100A13, MT1F, CDKN2A, RPL29, RPS14, SNRNP25, PRDX5, COXFA4, ATP5MC3, IL33R, PSMD9, COX8A, ELOB, MGST3, ATPSCKMT, IL1B, UQCR10, RPS27, IFITM3, SOD1, TEX30, NDUFA7, F2RL2, TFRC, UBA52, NDUFA6, MRPL36, CYCS, UXT, DDX3Y, TIMP1, TRAPPC5, RPL18, FBLN5, RGS10, NDUFA13, PFDN5, UQCRH, ATP5MC1, ATP5MF, PHPT1, MRPL51, TAGLN, UQCRQ, MORN2, ICAM1, PTRHD1, MT1G, C18orf32, GYPC, PSMB8, RPS28, CRYAB, CIB1, CTPS2, RPS27A, MT1A, MRPL27, RPS26, PRDX4, MRPL40, MRPL17, LAMTOR5, RTRAF, UQCR11, RPL26L1, COL6A2, SNRPF, UBL5, MRPS21, STOML2, MMP2, BLOC1S1, S100A6, RAB30, COPE, DYNLL1, NDUFA10, PSMB3, RPL19, NAV3, RPS15, TNFSF15, MRPS12, UCHL1, RPL18A, MME, CALM2, IGFBP3, HINT1, SDC1, COX6A1, NDUFV2, GSTP1, COMMD6, PFN2, CCL2, PSMB1, NDRG4, CIAO2B, LY6K, NRP1, MGST1, CXCL13, NDUFB2, C19orf53, SNRPC, PTPRB, AATF, HSPB1, RPS27L, SNRPB, PSG7, NDUFAB1, OST4, RPS18, ALDH2, SSR4, ZNRD2, BOLA3, BEX3, DAD1, POLR2H, B2M, SEC61B, IGFBP7, DRAP1, RPS17, CDCP1, TIMM13, COX7A2, COX5B, CLEC2B, PLPP4, ZCCHC9, KGD4, TRMT112, TMEM14C, NDUFB9, NANS, POLR2G, RPS10, TXNDC17, COX6B1, VAMP5, LRP6, NDUFA2, FIS1, ATP5MJ, RPS16, RPL7, MBOAT1, CHCHD2, RPP21, TOMM7, ATP6V0B, ATP5PO, CCND2, MT1E, MT1H, MCRS1, RPL10A, ST6GAL1, COX4I1, PSG4, TCF21, ROMO1, TSPO, SH2D4A, FIGN, SCG2, KIDINS220, RPL35, ATP5PF, H2AZ1, HEXB, ADGRA3, SYT9
Column: ppat.1013277.s001.xlsx-HK15_over_WT-Gene

Paper: PMC12201665
